Source: Rummagene, which extracts columns of genes from supplementary tables. Genes are given as human symbols even where the study used another organism, and not in the table's order.

Genes (886): A4GNT, ABCA1, ABCA12, ABCA5, ABCB10, ABCB7, ABCB8, ABCB9, ABCC2, ABHD10, ABHD14B, ABHD16B, ABI3BP, ACER2, ACKR3, ACR, ACRBP, ACSF2, ADAM19, ADAM22, ADAM8, ADAMTS4, ADAT1, ADCY6, ADCYAP1R1, ADD1, ADGRL2, ADNP2, ADPGK, ADRB2, AGBL2, AGBL5, AGGF1, AHDC1, AK5, AK7, AKAP11, AKAP13, AKAP3, ALCAM, ALPK3, AMER1, ANGPTL4, ANKEF1, ANKRD12, ANKRD24, ANO6, ANXA7, AP3B2, AP5M1, AP5Z1, APOB, AQP3, ARAP1, ARFGEF2, ARFGEF3, ARG1, ARHGAP22, ARHGDIB, ARHGEF10L, ARHGEF12, ARHGEF16, ARHGEF17, ARHGEF37, ARID4B, ARID5B, ARSI, ASAP2, ATAD2, ATF7IP2, ATG4B, ATM, ATP12A, ATP7A, ATP8A2, B4GALT3, BAG5, BAZ2A, BCDIN3D, BCL7A, BCL7B, BCL9L, BCOR, BHLHE40, BICC1, BLTP2, BLZF1, BMX, BOD1L1, BPIFA3, BRF2, BSN, BTN1A1, C1orf185, C22orf23, CAMK1G, CAMSAP1, CARD14, CASP6, CASP8AP2, CATSPERD, CBLIF, CC2D1B, CC2D2A, CCDC112, CCDC122, CCDC127, CCDC14, CCDC148, CCDC152, CCDC171, CCDC181, CCDC198, CCDC63, CCDC83, CCDC88B, CCDC88C, CCND1, CCP110, CCR4, CCR8, CCT3, CCT5, CD101, CD151, CD40, CD6, CD74, CDC37, CDC42BPB, CDC42EP1, CDH1, CDH15, CDH4, CDHR3, CDK3, CENPE, CEP135, CEP164, CEP170, CEP250, CEP350, CEP85, CEP89, CERS4, CFAP100, CFAP43, CFAP58, CFAP91, CFTR, CHCT1, CHD1L, CHGA, CHID1, CHRM5, CHRNA3, CHTF18, CIB2, CIMAP1D, CIMIP1, CISH, CLCN1, CLMN, CLRN2, CLSTN1, CNDP1, CNGA4, CNST, CNTNAP4, CNTRL, COL12A1, COL13A1, COL18A1, COL1A2, COL20A1, COL24A1, COL3A1, COL4A1, COL6A6, COL7A1, COX15, CPA6, CPAP, CPB1, CPT1B, CREB3L1, CREB3L2, CSF1, CSMD2, CSMD3, CSRNP1, CSRNP3, CTU2, CUBN, CXCL9, CYP4F22, DAB2, DAP3, DAXX, DBH, DBT, DCHS2, DCLRE1B, DCP1A, DCPH1, DCTN1, DCTN6, DDIT4, DDX47, DDX54, DEF8, DENND3, DGAT1, DHRS9, DHTKD1, DIABLO, DICER1, DIS3L2, DIXDC1, DLK1, DLL4, DNAAF1, DNAAF11, DNAI2, DOCK8, DPH7, DPM3, DPP6, DPP9, DRC4, DUS1L, DYNC2I1, DYNC2LI1, DYNLT5, DZIP1, E2F8, ECHS1, EDC4, EDRF1, EEA1, EEF2K, EFCAB6, EGFR, EGR2, EHF, EIF4E1B, ELANE, ELL3, EME1, EMILIN2, EML1, ENTPD5, EPAS1, EPB41L2, EPCAM, EPDR1, EPRS1, EPSTI1, ERMN, EXO1, EXOSC7, F13A1, F2RL1, F2RL2, FAM131C, FAM135B, FANCC, FANCD2, FAT4, FBF1, FBLN7, FCHO1, FER1L6, FFAR2, FGD2, FILIP1L, FLT3, FLVCR1, FNIP2, FRAS1, FREM2, FRY, FSCN2, FSD1, FSD2, FUBP3, FUNDC2, G2E3, GABRQ, GAD2, GAK, GALNT5, GAPDHS, GAR1, GCAT, GDF9, GET4, GFM2, GFRA3, GGCX, GGT7, GLIS2, GNA15, GNPAT, GNRHR, GOLGA1, GOLGA4, GOLGA5, GOLGB1, GP2, GP6, GPATCH4, GPR137B, GPR155, GPR156, GPR83, GPRC5A, GRIP2, GRK2, GRP, GSE1, GSN, GTF2I, GTPBP3, GUCY2C, GUF1, GZMA, HABP4, HAPLN1, HARS2, HAUS5, HAVCR2, HEATR6, HELZ, HHIPL1, HID1, HMGB3, HPS5, HSD17B7, HTR2B, HTR3A, HTR6, HTT, IBSP, ICE1, ICOS, IFT54, IFT88, IGDCC3, IGF2R, IGLON5, IGSF1, IL12A, IL17RC, IL36RN, IL5, ILDR2, IMMP1L, IMPG1, INPP4A, INPP5E, INPP5F, INTS1, INTS6, INTS7, IQCN, IRAK3, ISG20L2, ITGA2, ITGA2B, ITGA4, ITGA5, ITGA9, ITGAE, ITGB5, ITSN2, IZUMO1R, JADE1, KANK4, KARS1, KCNH8, KCNK1, KCNQ3, KDM6A, KDM8, KHK, KIAA0319L, KIAA0586, KIAA0930, KIAA1671, KIF11, KIF16B, KIF17, KIF18A, KL, KLHDC9, KLHL30, KLHL8, KMT2A, KMT2C, KMT5B, KSR1, LAD1, LAMC2, LAMC3, LAT, LCORL, LCP2, LDAF1, LDLR, LGR4, LMCD1, LPAR2, LPIN1, LPIN2, LPO, LRG1, LRP1, LRRC19, LRRC69, LRRC71, LRRIQ3, LRRK1, LTBP3, LTF, LTN1, LTO1, LVRN, LYPD3, LYPD4, LYST, LZTS2, MADD, MAL, MAMDC2, MAML1, MANEA, MAP1A, MAP1B, MAP3K4, MAPKBP1, MARCHF10, MARCO, MARK1, MASP1, MBOAT2, MCCC1, MCM3AP, MCMDC2, MCTP2, MEI1, MEIOB, METTL14, METTL26, MFAP5, MFHAS1, MISO1, MKI67, MLF1, MMRN1, MMUT, MOCS3, MOG, MON1B, MPP3, MRPL19, MRPS15, MRPS25, MRPS6, MSH6, MST1, MTBP, MTSS1, MVD, MVP, MYBPC3, MYCBPAP, MYDGF, MYH11, MYH3, MYO18B, MYO1H, MYOM2, MYOT, MYT1, MZB1, N4BP3, NAV3, NBEA, NCAM1, NCAPH, NCKAP5, NCKAP5L, NCLN, NDC1, NDUFB2, NEDD1, NEFM, NEO1, NES, NETO1, NEU1, NFE2L1, NFRKB, NHEJ1, NHSL1, NID1, NIN, NIPAL1, NKD1, NLRP3, NNMT, NOL6, NOL9, NOP14, NOTCH2, NOTCH3, NOX3, NOXO1, NPHP4, NPTX2, NR4A1, NRDC, NT5E, NUGGC, NUP133, NUP155, NUP210, NUP210L, NUP88, NWD2, NXPH3, NYAP1, ODR4, OLFML3, OPLAH, OS9, OSBPL11, OSER1, OSMR, OTUB2, OTUD4, OTULINL, P2RX4, P2RY6, P3H1, PADI1, PAMR1, PAPLN, PARD3, PARD6A, PARP12, PCM1, PCNX4, PDCD11, PDE1A, PDF, PDGFA, PDZD2, PECAM1, PES1, PEX14, PFAS, PFKL, PGAP6, PGM2, PHACTR2, PIGG, PIGT, PIGU, PIK3R6, PITPNM2, PIWIL2, PKHD1, PKHD1L1, PKIB, PLB1, PLBD1, PLEKHG4, PLEKHG6, PLPP7, PLXNA4, PLXNC1, PM20D2, PML, PNLIP, POC1A, POGK, POLA2, POLD1, POLE, POLH, POLR1G, POLR1H, POLRMT, POMT1, POSTN, PPA2, PPIC, PPP1R13B, PPP1R16A, PPP1R37, PPP6R2, PPRC1, PPWD1, PRDM14, PRDM16, PREPL, PRIMPOL, PRKCQ, PRKG2, PRODH2, PROM2, PROSER2, PSAP, PTBP3, PTCH2, PTGDR, PTGES2, PTPDC1, PTPN13, PTPRB, PTPRU, PTPRZ1, PXDN, PYGM, RABEPK, RADX, RANGAP1, RASGRP4, RBM26, RBM33, RBM44, RBMX2, RDH13, RELL2, RELT, RENBP, RESF1, REV1, RFX3, RGR, RGS1, RGS12, RGS20, RGS5, RGS9, RHBDD1, RHBDL3, RIBC2, RIC1, RIMBP2, RMND1, RNASE10, RNF138, RNF17, RNF212B, RSRP1, RTL6, RYR1, SACK1E, SAMD4A, SANBR, SARDH, SASS6, SAXO4, SCLT1, SCLY, SCN3A, SCN8A, SEC16A, SEC16B, SEC23IP, SEC24B, SEC24D, SEMA4B, SEMA4F, SEMA6A, SERINC1, SERPINA7, SETD3, SGPP2, SH2D3C, SH3D19, SHROOM2, SHROOM4, SIAH3, SIPA1L2, SIRT2, SIRT6, SKAP2, SKIC3, SLC10A3, SLC12A8, SLC13A1, SLC16A6, SLC16A9, SLC20A1, SLC25A42, SLC26A7, SLC26A9, SLC28A1, SLC33A2, SLC36A1, SLC39A11, SLC39A12, SLC44A2, SLC44A5, SLC45A1, SLC5A12, SLC6A19, SLC6A20, SLC8A3, SLC9A2, SLC9A3, SLC9A8, SLC9C1, SLCO1C1, SLCO2B1, SLIT1, SLIT2, SLIT3, SMAD1, SMG9, SMPD2, SMPDL3B, SNAP91, SNRNP70, SOFU1, SPAG16, SPAG17, SPAG5, SPATS1, SPINDOC, SPINT2, SPMAP2, SPMIP10, SPNS3, SPRY4, SPTBN2, SRRT, SS18L1, SSX2IP, ST6GALNAC4, STAM2, STARD13, STK32A, STN1, STRA8, STYXL2, SUN2, SVEP1, SVOP, SVOPL, SYNE3, SYNGR4, SYNPO2, SYTL2, SYTL4, TAC3, TACC2, TAF1C, TAPT1, TARBP1, TASOR, TBC1D8B, TBL3, TBXAS1, TDO2, TDRD6, TDRKH, TECPR1, TECPR2, TEKT3, TENT2, TEPSIN, TESMIN, TET2, TEX14, THSD4, TIAM1, TIAM2, TIFAB, TJP3, TLL2, TLR2, TLR3, TMC5, TMEM132D, TMEM150B, TMEM174, TMEM182, TMEM184B, TMEM247, TMEM267, TMPRSS15, TNFRSF11B, TNFRSF8, TNN, TNRC18, TNRC6C, TOM1L1, TOM1L2, TOR1AIP1, TP53BP1, TPMT, TPRA1, TRAF3IP3, TRANK1, TRIM11, TRIM45, TRIM58, TRIM59, TRIO, TRMT10C, TRPM7, TSC22D1, TSC22D2, TSHZ1, TSHZ2, TSHZ3, TSSK4, TTC28, TTC5, TTF2, TTLL4, TTLL7, TUBGCP6, TXLNB, TXNDC11, UBE2T, UBE4B, UBXN2B, UBXN6, UGGT2, UNC45B, UNC79, UNC93B1, UPF2, UQCRB, URB1, URGCP, USF3, USP10, USP43, USP45, USPL1, UTP3, VARS1, VCAN, VIL1, VPS41, VPS9D1, VWF, WDR33, WDR4, WDR90, WNK2, WWC1, XRCC3, XYLT1, YTHDF1, ZC2HC1A, ZC3H7A, ZCCHC14, ZCCHC2, ZFAND2A, ZFP64, ZNF18, ZNF236, ZNF276, ZNF318, ZNF335, ZNF407, ZNF483, ZNF496, ZNF516, ZNF518A, ZNF532, ZNF655, ZNF667, ZNF750, ZNF777, ZNF800, ZNFX1, ZP2
Column: mmc8.xlsx-Table_S7-Unnamed_3

Genes (887): A4GNT, ABCA1, ABCA12, ABCA5, ABCB10, ABCB7, ABCB8, ABCB9, ABCC2, ABHD10, ABHD14B, ABHD16B, ABI3BP, ACER2, ACKR3, ACR, ACRBP, ACSF2, ADAM19, ADAM22, ADAM8, ADAMTS4, ADAT1, ADCY6, ADCYAP1R1, ADD1, ADGRL2, ADNP2, ADPGK, ADRB2, AGBL2, AGBL5, AGGF1, AHDC1, AK5, AK7, AKAP11, AKAP13, AKAP3, ALCAM, ALPK3, AMER1, ANGPTL4, ANKEF1, ANKRD12, ANKRD24, ANO6, ANXA7, AP3B2, AP5M1, AP5Z1, APOB, AQP3, ARAP1, ARFGEF2, ARFGEF3, ARG1, ARHGAP22, ARHGDIB, ARHGEF10L, ARHGEF12, ARHGEF16, ARHGEF17, ARHGEF37, ARID4B, ARID5B, ARSI, ASAP2, ATAD2, ATF7IP2, ATG4B, ATM, ATP12A, ATP7A, ATP8A2, B4GALT3, BAG5, BAZ2A, BCDIN3D, BCL7A, BCL7B, BCL9L, BCOR, BHLHE40, BICC1, BLTP2, BLZF1, BMX, BOD1L1, BPIFA3, BRF2, BSN, BTN1A1, C1orf185, C22orf23, CAMK1G, CAMSAP1, CARD14, CASP6, CASP8AP2, CATSPERD, CC2D1B, CC2D2A, CCDC112, CCDC122, CCDC127, CCDC14, CCDC148, CCDC152, CCDC171, CCDC181, CCDC198, CCDC63, CCDC83, CCDC88B, CCDC88C, CCND1, CCP110, CCR4, CCR8, CCT3, CCT5, CD101, CD151, CD40, CD6, CD74, CDC37, CDC42BPB, CDC42EP1, CDH1, CDH15, CDH4, CDHR3, CDK3, CENPE, CEP135, CEP164, CEP170, CEP250, CEP350, CEP85, CEP89, CERS4, CFAP100, CFAP43, CFAP58, CFAP91, CFTR, CHCT1, CHD1L, CHGA, CHID1, CHRM5, CHRNA3, CHTF18, CIB2, CIMAP1D, CIMIP1, CISH, CLCN1, CLMN, CLRN2, CLSTN1, CNDP1, CNGA4, CNST, CNTNAP4, CNTRL, COL12A1, COL13A1, COL18A1, COL1A2, COL20A1, COL24A1, COL3A1, COL4A1, COL6A6, COL7A1, COX15, CPA6, CPAP, CPB1, CPT1B, CREB3L1, CREB3L2, CSF1, CSMD2, CSMD3, CSRNP1, CSRNP3, CTU2, CUBN, CXCL9, CYP4F22, DAB2, DAP3, DAXX, DBH, DBT, DCHS2, DCLRE1B, DCP1A, DCPH1, DCTN1, DCTN6, DDIT4, DDX47, DDX54, DEF8, DENND3, DGAT1, DHRS9, DHTKD1, DIABLO, DICER1, DIS3L2, DIXDC1, DLK1, DLL4, DNAAF1, DNAAF11, DNAI2, DOCK8, DPH7, DPM3, DPP6, DPP9, DRC4, DUS1L, DYNC2I1, DYNC2LI1, DYNLT5, DZIP1, E2F8, ECHS1, EDC4, EDRF1, EEA1, EEF2K, EFCAB6, EGFR, EGR2, EHF, EIF4E1B, ELANE, ELL3, EME1, EMILIN2, EML1, ENTPD5, EPAS1, EPB41L2, EPCAM, EPDR1, EPRS1, EPSTI1, ERMN, EXO1, EXOSC7, F13A1, F2RL1, F2RL2, FAM131C, FAM135B, FANCC, FANCD2, FAT4, FBF1, FBLN7, FCHO1, FER1L6, FFAR2, FGD2, FILIP1L, FLT3, FLVCR1, FNIP2, FRAS1, FREM2, FRY, FSCN2, FSD1, FSD2, FUBP3, FUNDC2, G2E3, GABRQ, GAD2, GAK, GALNT5, GAPDHS, GAR1, GCAT, GDF9, GET4, GFM2, GFRA3, GGCX, GGT7, GLIS2, GNA15, GNPAT, GNRHR, GOLGA1, GOLGA4, GOLGA5, GOLGB1, GP2, GP6, GPATCH4, GPR137B, GPR155, GPR156, GPR83, GPRC5A, GRIP2, GRK2, GRP, GSE1, GSN, GTF2I, GTPBP3, GUCY2C, GUF1, GZMA, HABP4, HAPLN1, HARS2, HAUS5, HAVCR2, HEATR6, HELZ, HHIPL1, HID1, HMGB3, HPS5, HSD17B7, HTR2B, HTR3A, HTR6, HTT, IBSP, ICE1, ICOS, IFT54, IFT88, IGDCC3, IGF2R, IGLON5, IGSF1, IL12A, IL17RC, IL36RN, IL5, ILDR2, IMMP1L, IMPG1, INPP4A, INPP5E, INPP5F, INTS1, INTS6, INTS7, IQCN, IRAK3, ISG20L2, ITGA2, ITGA2B, ITGA4, ITGA5, ITGA9, ITGAE, ITGB5, ITSN2, IZUMO1R, JADE1, KANK4, KARS1, KCNH8, KCNK1, KCNQ3, KDM6A, KDM8, KHK, KIAA0319L, KIAA0586, KIAA0930, KIAA1671, KIF11, KIF16B, KIF17, KIF18A, KL, KLHDC9, KLHL30, KLHL8, KMT2A, KMT2C, KMT5B, KSR1, LAD1, LAMC2, LAMC3, LAT, LCORL, LCP2, LDAF1, LDLR, LGR4, LMCD1, LPAR2, LPIN1, LPIN2, LPO, LRG1, LRP1, LRRC19, LRRC69, LRRC71, LRRIQ3, LRRK1, LTBP3, LTF, LTN1, LTO1, LVRN, LYPD3, LYPD4, LYST, LZTS2, MADD, MAL, MAMDC2, MAML1, MANEA, MAP1A, MAP1B, MAP3K4, MAPKBP1, MARCHF10, MARCO, MARK1, MASP1, MBOAT2, MCCC1, MCM3AP, MCMDC2, MCTP2, MEI1, MEIOB, METTL14, METTL26, MFAP5, MFHAS1, MISO1, MKI67, MLF1, MMRN1, MMUT, MOCS3, MOG, MON1B, MPP3, MRPL19, MRPS15, MRPS25, MRPS6, MSH6, MST1, MTBP, MTSS1, MVD, MVP, MYBPC3, MYCBPAP, MYDGF, MYH11, MYH3, MYO18B, MYO1H, MYOM2, MYOT, MYT1, MZB1, N4BP3, NAV3, NBEA, NCAM1, NCAPH, NCKAP5, NCKAP5L, NCLN, NDC1, NDUFB2, NEDD1, NEFM, NEO1, NES, NETO1, NEU1, NFE2L1, NFRKB, NHEJ1, NHSL1, NID1, NIN, NIPAL1, NKD1, NLRP3, NNMT, NOL6, NOL9, NOP14, NOTCH2, NOTCH3, NOX3, NOXO1, NPEPL1, NPHP4, NPTX2, NR4A1, NRDC, NT5E, NUGGC, NUP133, NUP155, NUP210, NUP210L, NUP88, NWD2, NXPH3, NYAP1, ODR4, OLFML3, OPLAH, OS9, OSBPL11, OSER1, OSMR, OTUB2, OTUD4, OTULINL, P2RX4, P2RY6, P3H1, PADI1, PAMR1, PAPLN, PARD3, PARD6A, PARP12, PCM1, PCNX4, PDCD11, PDE1A, PDF, PDGFA, PDZD2, PECAM1, PES1, PEX14, PFAS, PFKL, PGAP6, PGM2, PHACTR2, PIGG, PIGT, PIGU, PIK3R6, PITPNM2, PIWIL2, PKHD1, PKHD1L1, PKIB, PLB1, PLBD1, PLEKHG4, PLEKHG6, PLPP7, PLXNA4, PLXNC1, PM20D2, PML, PNLIP, POC1A, POGK, POLA2, POLD1, POLE, POLH, POLR1G, POLR1H, POLRMT, POMT1, POSTN, PPA2, PPIC, PPP1R13B, PPP1R16A, PPP1R37, PPP6R2, PPRC1, PPWD1, PRDM14, PRDM16, PREPL, PRIMPOL, PRKCQ, PRKG2, PRODH2, PROM2, PROSER2, PRRC2B, PSAP, PTBP3, PTCH2, PTGDR, PTGES2, PTPDC1, PTPN13, PTPRB, PTPRU, PTPRZ1, PXDN, PYGM, RABEPK, RADX, RANGAP1, RASGRP4, RBM26, RBM33, RBM44, RBMX2, RDH13, RELL2, RELT, RENBP, RESF1, REV1, RFX3, RGR, RGS1, RGS12, RGS20, RGS5, RGS9, RHBDD1, RHBDL3, RIBC2, RIC1, RIMBP2, RMND1, RNASE10, RNF138, RNF17, RNF212B, RSRP1, RTL6, RYR1, SACK1E, SAMD4A, SANBR, SARDH, SASS6, SAXO4, SCLT1, SCLY, SCN3A, SCN8A, SEC16A, SEC16B, SEC23IP, SEC24B, SEC24D, SEMA4B, SEMA4F, SEMA6A, SERINC1, SERPINA7, SETD3, SGPP2, SH2D3C, SH3D19, SHROOM2, SHROOM4, SIAH3, SIPA1L2, SIRT2, SIRT6, SKAP2, SKIC3, SLC10A3, SLC12A8, SLC13A1, SLC16A6, SLC16A9, SLC20A1, SLC25A42, SLC26A7, SLC26A9, SLC28A1, SLC33A2, SLC36A1, SLC39A11, SLC39A12, SLC44A2, SLC44A5, SLC45A1, SLC5A12, SLC6A19, SLC6A20, SLC8A3, SLC9A2, SLC9A3, SLC9A8, SLC9C1, SLCO1C1, SLCO2B1, SLIT1, SLIT2, SLIT3, SMAD1, SMG9, SMPD2, SMPDL3B, SNAP91, SNRNP70, SOFU1, SPAG16, SPAG17, SPAG5, SPATS1, SPINDOC, SPINT2, SPMAP2, SPMIP10, SPNS3, SPRY4, SPTBN2, SRRT, SS18L1, SSX2IP, ST6GALNAC4, STAM2, STARD13, STK32A, STN1, STRA8, SUN2, SVEP1, SVOP, SVOPL, SYNE3, SYNGR4, SYNPO2, SYTL2, SYTL4, TAC3, TACC2, TAF1C, TAPT1, TARBP1, TASOR, TBC1D8B, TBCE, TBL3, TBXAS1, TDO2, TDRD6, TDRKH, TECPR1, TECPR2, TEKT3, TENT2, TEPSIN, TESMIN, TET2, TEX14, THSD4, TIAM1, TIAM2, TIFAB, TJP3, TLL2, TLR2, TLR3, TMC5, TMEM132D, TMEM150B, TMEM174, TMEM182, TMEM184B, TMEM247, TMEM267, TMPRSS15, TNFRSF11B, TNFRSF8, TNN, TNRC18, TNRC6C, TOM1L1, TOM1L2, TOR1AIP1, TP53BP1, TPMT, TPRA1, TRAF3IP3, TRANK1, TRIM11, TRIM45, TRIM58, TRIM59, TRIO, TRMT10C, TRPM7, TSC22D1, TSC22D2, TSHZ1, TSHZ2, TSHZ3, TSSK4, TTC28, TTC5, TTF2, TTLL4, TTLL7, TUBGCP6, TXLNB, TXNDC11, UBE2T, UBE4B, UBXN2B, UBXN6, UGGT2, UNC45B, UNC79, UNC93B1, UPF2, UQCRB, URB1, URGCP, USF3, USP10, USP43, USP45, USPL1, UTP3, VARS1, VCAN, VIL1, VPS41, VPS9D1, VWF, WDR33, WDR4, WDR90, WNK2, WWC1, XRCC3, XYLT1, YTHDF1, ZC2HC1A, ZC3H7A, ZCCHC14, ZCCHC2, ZFAND2A, ZFP64, ZNF18, ZNF236, ZNF276, ZNF318, ZNF335, ZNF407, ZNF483, ZNF496, ZNF516, ZNF518A, ZNF532, ZNF655, ZNF667, ZNF750, ZNF777, ZNF800, ZNFX1, ZP2
Column: mmc8.xlsx-Table_S7-Unnamed_4

Genes (566): ABCA12, ABCA5, ABCB11, ABCB7, ABCB8, ABCF1, ACAD10, ACAN, ACOT11, ACR, ACTN1, ADAM17, ADAM2, ADAM28, ADAM8, ADAMTS4, ADAT1, ADCY10, ADCY2, ADCY6, ADGRE1, ADPRS, AGRN, AK7, ALDH1L1, ALDH4A1, ALKBH1, AMPD2, ANKRD24, ANXA7, APOB, AQP9, AR, ARFGEF1, ARHGEF26, ARID4A, ARV1, ATAD2, ATF6B, ATP2A3, ATP6AP1, AZI2, BAG6, BAMBI, BARX2, BBS10, BBS4, BCCIP, BCL2L14, BCL9L, BLTP3A, BORA, BRD1, BZW2, CA2, CA7, CABP2, CACNA1G, CAMK1G, CAMSAP1, CAMTA2, CAPN15, CBFA2T3, CBLL1, CCDC110, CCDC127, CCDC13, CCDC15, CCDC18, CCDC183, CCDC73, CCDC81, CCDC92, CCKAR, CD38, CD44, CDC42BPA, CDC45, CDH1, CDH20, CDH9, CDHR2, CDHR3, CDK18, CDK6, CEP120, CFAP418, CFI, CHD6, CHST12, CIART, CIB2, CIMAP1B, CLDN14, CLDN9, CLEC3B, CLEC7A, CLK4, CNDP1, CNOT4, CNTRL, CNTROB, COL15A1, COL20A1, COL3A1, COL4A2, COL4A4, COL4A6, COL6A6, CORIN, CPLX4, CPT1B, CPT2, CRACR2A, CRIP3, CRISP2, CSE1L, CYB5R3, CYP1A1, DBT, DCN, DCST1, DDX25, DELE1, DGKB, DHX16, DHX29, DHX38, DIS3, DIS3L2, DMBT1, DMRT2, DNA2, DNAAF9, DNAH8, DNAI2, DNAJC5B, DNASE2B, DNM3, DOCK1, DOCK8, DOP1B, DRC11, DRC7, DSC3, DSG3, DSP, DUOXA1, DUSP2, DYRK2, DYSF, EDC4, EDNRA, EFHC1, EGFR, EHHADH, EIF2A, EIF2AK2, EIF3I, ELAC2, EMB, EMILIN1, ENKD1, ENPP3, ENTHD1, ENTR1, EPB41, EPB41L2, EPHA1, EPO, EPS15L1, ERBIN, ERCC2, ERCC4, ESPL1, EVA1B, EWSR1, F2RL2, F5, F9, FABP3, FAM81B, FARP1, FASN, FBXO34, FHIP2B, FILIP1, FNDC7, FRK, FRMPD4, FSCN2, FZD7, G6PC3, GABPB2, GAL3ST4, GARIN3, GASK1B, GBE1, GBGT1, GCK, GEMIN4, GLI3, GLIS2, GLMP, GPAA1, GPR156, GPR180, GRK1, GRM8, GTF3C3, HABP2, HARS1, HDAC6, HDLBP, HECW1, HEMK1, HIPK4, HSF2BP, HTR1F, HTT, HYAL4, ICE2, IGDCC4, IGF2R, IGFALS, IL1R1, IL4I1, IPO4, IQCE, IQGAP1, IQGAP3, IRAK2, ISG20, ITIH1, JADE3, JARID2, KATNAL2, KATNIP, KCND1, KCNH3, KCNK5, KIAA1191, KIAA1958, KIF16B, KIF2C, KLHDC1, KLHDC9, KMT2C, KNDC1, KREMEN2, KRT14, KRT36, KSR1, KYAT1, L2HGDH, LAMA3, LAMA4, LAMB1, LAMC3, LBX2, LDHD, LGALS12, LOXL2, LOXL4, LPCAT3, LPIN2, LPO, LRRC34, LRRC66, LRRC71, LRRFIP2, LRRK1, LTN1, LVRN, LY86, MANSC4, MAP1B, MAP3K4, MAP4K1, MAP4K5, MAPK8IP3, MAST3, MCM7, MCOLN1, MEGF6, MEPCE, MET, MOK, MORN5, MPP1, MRM2, MROH2B, MRPL55, MRPS18B, MST1, MTG2, MTHFD1L, MTHFR, MTRF1L, MVD, MYH3, MYO18A, MYO1H, MYO5C, NAE1, NAGPA, NBAS, NCAPD2, NCKAP5, NDUFB6, NELL1, NLRC3, NLRP3, NOC2L, NOD1, NOXA1, NPC1, NPHP1, NQO2, NRCAM, NRDE2, NRIP1, NRROS, NTHL1, NUMA1, NUP210L, NXPE3, OBSL1, OLFM1, ORC4, OSBPL11, OSGEPL1, OTUD4, P2RX7, PADI1, PAK4, PALM3, PAM, PAPLN, PATJ, PBXIP1, PCSK4, PDE10A, PDLIM5, PDZD2, PEAK1, PHACTR2, PHF3, PHLDB2, PHLPP2, PIGR, PIGT, PIK3IP1, PIKFYVE, PKHD1L1, PKMYT1, PLA1A, PLA2G4D, PLCB2, PLCB3, PLCH1, PLEKHD1, PLEKHG5, PLSCR3, PLXNC1, POC1B, POLE, POLR3G, POSTN, PPM1K, PPP1R15A, PPP1R16A, PPP1R1B, PPP4R2, PPRC1, PRMT7, PRR11, PRRC2A, PRSS36, PRSS53, PTGER4, PTH1R, PTH2R, PTPN5, PTX3, PXYLP1, RAB3B, RAD18, RADX, RALGPS2, RB1CC1, RBCK1, RBM19, RBM48, RDX, RGL1, RIF1, RIN3, RIOK1, RNF32, RNF6, RPA2, RPS6KC1, RRM1, RSPH4A, RTP4, SAC3D1, SACK1B, SACK1G, SAMD4A, SARAF, SCAP, SCAPER, SCN11A, SCN3A, SCP2, SCPEP1, SEC24D, SELP, SEMA3E, SEPTIN12, SERPINA7, SFTPB, SH3BP4, SH3D19, SHCBP1L, SHPRH, SHROOM4, SIRAL2, SLC12A2, SLC13A1, SLC14A2, SLC19A1, SLC22A14, SLC25A21, SLC25A38, SLC26A11, SLC27A2, SLC34A2, SLC35D4, SLC37A2, SLC45A3, SLC5A8, SLC5A9, SLC7A1, SLC9A2, SLC9C1, SMC4, SMOC1, SMPDL3B, SNX25, SORBS2, SORCS3, SPATA18, SPATA6L, SPATC1L, SPIN4, SPINK6, SPMIP6, SPRTN, SPTB, SQLE, SRBD1, SSR2, ST18, ST8SIA5, ST8SIA6, STAG3, STARD8, STING1, STK17B, STK36, STRA8, STRN4, SYCP2, SYNGR1, SYNGR4, TANC1, TBC1D13, TCTN3, TECPR2, TEKT5, TENT5B, TEPSIN, TET2, TFAP2C, TFRC, THOP1, TMBIM1, TMBIM6, TMC5, TMCC3, TMCO4, TMEM131, TMEM255B, TMEM266, TMEM267, TMEM63A, TMPRSS7, TMTC1, TNFRSF11B, TNMD, TNR, TNS1, TOP2A, TRAM2, TRIM32, TRIM36, TRIM42, TRIM58, TRIO, TRMT1, TRMT10A, TRMT10C, TSC2, TSHR, TSHZ2, TSNAXIP1, TSPOAP1, TTC6, TTI1, TTI2, TTLL5, TTPA, TUBGCP6, TUT4, TXK, UACA, UBE2J1, UBN2, UBXN1, UCMA, UGGT2, UMODL1, USE1, USP43, VARS1, VARS2, VAV2, VILL, VIPR1, VPS53, VPS8, VRK3, VSIG10L, VWA7, WDR11, WDR19, WEE2, WHAMM, WNK4, YTHDF1, ZDHHC16, ZFAT, ZFP30, ZHX2, ZNF236, ZNF318, ZNF644, ZNF667, ZNF7, ZNF777, ZNHIT6, ZPBP, ZSCAN20, ZSWIM7
Column: mmc8.xlsx-Table_S7-Unnamed_6

Genes (568): ABCA12, ABCA5, ABCB11, ABCB7, ABCB8, ABCF1, ACAD10, ACAN, ACOT11, ACR, ACTN1, ADAM17, ADAM2, ADAM28, ADAM8, ADAMTS4, ADAT1, ADCY10, ADCY2, ADCY6, ADGRE1, ADPRS, AGRN, AK7, ALDH1L1, ALDH4A1, ALKBH1, AMPD2, ANKRD24, ANXA7, APOB, AQP9, AR, ARFGEF1, ARHGEF26, ARID4A, ARV1, ATAD2, ATF6B, ATP2A3, ATP6AP1, AZI2, BAG6, BAMBI, BARX2, BBS10, BBS4, BCCIP, BCL2L14, BCL9L, BLTP3A, BORA, BRD1, BZW2, CA2, CA7, CABP2, CACNA1G, CAMK1G, CAMSAP1, CAMTA2, CAPN15, CBFA2T3, CBLL1, CCDC110, CCDC127, CCDC13, CCDC15, CCDC18, CCDC183, CCDC39, CCDC73, CCDC81, CCDC92, CCKAR, CD38, CD44, CDC42BPA, CDC45, CDH1, CDH20, CDH9, CDHR2, CDHR3, CDK18, CDK6, CEP120, CFAP418, CFI, CHD6, CHST12, CIART, CIB2, CIMAP1B, CLDN14, CLDN9, CLEC3B, CLEC7A, CLK4, CNDP1, CNOT4, CNTRL, CNTROB, COL15A1, COL20A1, COL3A1, COL4A2, COL4A4, COL4A6, COL6A6, CORIN, CPLX4, CPT1B, CPT2, CRACR2A, CRIP3, CRISP2, CSE1L, CYB5R3, CYP1A1, DBT, DCN, DCST1, DDX25, DELE1, DGKB, DHX16, DHX29, DHX38, DIS3, DIS3L2, DMBT1, DMRT2, DNA2, DNAAF9, DNAH8, DNAI2, DNAJC5B, DNASE2B, DNM3, DOCK1, DOCK8, DOP1B, DRC11, DRC7, DSC3, DSG3, DSP, DUOXA1, DUSP2, DYRK2, DYSF, EDC4, EDNRA, EFHC1, EGFR, EHHADH, EIF2A, EIF2AK2, EIF3I, ELAC2, EMB, EMILIN1, ENKD1, ENPP3, ENTHD1, ENTR1, EPB41, EPB41L2, EPHA1, EPO, EPS15L1, ERBIN, ERCC2, ERCC4, ESPL1, EVA1B, EWSR1, F2RL2, F5, F9, FABP3, FAM81B, FARP1, FASN, FBXO34, FHIP2B, FILIP1, FNDC7, FRK, FRMPD4, FSCN2, FZD7, G6PC3, GABPB2, GAL3ST4, GARIN3, GASK1B, GBE1, GBGT1, GCK, GEMIN4, GLI3, GLIS2, GLMP, GPAA1, GPR156, GPR180, GRK1, GRM8, GTF3C3, HABP2, HARS1, HDAC6, HDLBP, HECW1, HEMK1, HIPK4, HSF2BP, HTR1F, HTT, HYAL4, ICE2, IGDCC4, IGF2R, IGFALS, IL1R1, IL4I1, IPO4, IQCE, IQGAP1, IQGAP3, IRAK2, ISG20, ITIH1, JADE3, JARID2, KATNAL2, KATNIP, KCND1, KCNH3, KCNK5, KIAA1191, KIAA1958, KIF16B, KIF2C, KLHDC1, KLHDC9, KMT2C, KNDC1, KREMEN2, KRT14, KRT36, KSR1, KYAT1, L2HGDH, LAMA3, LAMA4, LAMB1, LAMC3, LBX2, LDHD, LGALS12, LOXL2, LOXL4, LPCAT3, LPIN2, LPO, LRRC34, LRRC66, LRRC71, LRRFIP2, LRRK1, LTN1, LVRN, LY86, MANSC4, MAP1B, MAP3K4, MAP4K1, MAP4K5, MAPK8IP3, MAST3, MCM7, MCOLN1, MEGF6, MEPCE, MET, MOK, MORN5, MPP1, MRM2, MROH2B, MRPL55, MRPS18B, MST1, MTG2, MTHFD1L, MTHFR, MTRF1L, MVD, MYH3, MYO18A, MYO1H, MYO5C, NAE1, NAGPA, NBAS, NCAPD2, NCKAP5, NDUFB6, NELL1, NLRC3, NLRP3, NOC2L, NOD1, NOXA1, NPC1, NPHP1, NQO2, NRCAM, NRDE2, NRIP1, NRROS, NTHL1, NUMA1, NUP210L, NXPE3, OBSL1, OLFM1, ORC4, OSBPL11, OSGEPL1, OTUD4, P2RX7, PADI1, PAK4, PALM3, PAM, PAPLN, PATJ, PBXIP1, PCSK4, PDE10A, PDLIM5, PDZD2, PEAK1, PHACTR2, PHF3, PHLDB2, PHLPP2, PIGR, PIGT, PIK3IP1, PIKFYVE, PKHD1L1, PKMYT1, PLA1A, PLA2G4D, PLCB2, PLCB3, PLCH1, PLEKHD1, PLEKHG5, PLSCR3, PLXNC1, POC1B, POLE, POLR3G, POSTN, PPM1K, PPP1R15A, PPP1R16A, PPP1R1B, PPP4R2, PPRC1, PRMT7, PRR11, PRRC2A, PRRC2B, PRSS36, PRSS53, PTGER4, PTH1R, PTH2R, PTPN5, PTX3, PXYLP1, RAB3B, RAD18, RADX, RALGPS2, RB1CC1, RBCK1, RBM19, RBM48, RDX, RGL1, RIF1, RIN3, RIOK1, RNF32, RNF6, RPA2, RPS6KC1, RRM1, RSPH4A, RTP4, SAC3D1, SACK1B, SACK1G, SAMD4A, SARAF, SCAP, SCAPER, SCN11A, SCN3A, SCP2, SCPEP1, SEC24D, SELP, SEMA3E, SEPTIN12, SERPINA7, SFTPB, SH3BP4, SH3D19, SHCBP1L, SHPRH, SHROOM4, SIRAL2, SLC12A2, SLC13A1, SLC14A2, SLC19A1, SLC22A14, SLC25A21, SLC25A38, SLC26A11, SLC27A2, SLC34A2, SLC35D4, SLC37A2, SLC45A3, SLC5A8, SLC5A9, SLC7A1, SLC9A2, SLC9C1, SMC4, SMOC1, SMPDL3B, SNX25, SORBS2, SORCS3, SPATA18, SPATA6L, SPATC1L, SPIN4, SPINK6, SPMIP6, SPRTN, SPTB, SQLE, SRBD1, SSR2, ST18, ST8SIA5, ST8SIA6, STAG3, STARD8, STING1, STK17B, STK36, STRA8, STRN4, SYCP2, SYNGR1, SYNGR4, TANC1, TBC1D13, TCTN3, TECPR2, TEKT5, TENT5B, TEPSIN, TET2, TFAP2C, TFRC, THOP1, TMBIM1, TMBIM6, TMC5, TMCC3, TMCO4, TMEM131, TMEM255B, TMEM266, TMEM267, TMEM63A, TMPRSS7, TMTC1, TNFRSF11B, TNMD, TNR, TNS1, TOP2A, TRAM2, TRIM32, TRIM36, TRIM42, TRIM58, TRIO, TRMT1, TRMT10A, TRMT10C, TSC2, TSHR, TSHZ2, TSNAXIP1, TSPOAP1, TTC6, TTI1, TTI2, TTLL5, TTPA, TUBGCP6, TUT4, TXK, UACA, UBE2J1, UBN2, UBXN1, UCMA, UGGT2, UMODL1, USE1, USP43, VARS1, VARS2, VAV2, VILL, VIPR1, VPS53, VPS8, VRK3, VSIG10L, VWA7, WDR11, WDR19, WEE2, WHAMM, WNK4, YTHDF1, ZDHHC16, ZFAT, ZFP30, ZHX2, ZNF236, ZNF318, ZNF644, ZNF667, ZNF7, ZNF777, ZNHIT6, ZPBP, ZSCAN20, ZSWIM7
Column: mmc8.xlsx-Table_S7-Unnamed_7

Genes (314): A2M, AASS, ABCC2, ABCF1, ACAP3, ACAT1, ACE2, ACOX2, ACTR2, ADGRF1, AFAP1, AMBN, AMER1, AP1S3, APEX2, AREG, ARHGAP17, ARHGDIB, ARHGEF15, ARHGEF16, ARMCX2, ASAP1, ASGR2, ATG4C, ATP2A3, ATP2C1, B3GALT5, BCL6, BCL9L, BEND7, BFSP2, BOLL, BPHL, CACNG1, CARMIL3, CASKIN2, CCDC122, CCDC14, CCDC154, CCDC191, CCDC59, CCDC88A, CD151, CDC42BPA, CDC42BPG, CDC6, CENPN, CEP104, CEP120, CERS3, CFAP57, CFAP97, CHD5, CHM, CHRNA2, CHRNG, CIT, CLDN1, COL26A1, COL7A1, CPA1, CPED1, CPQ, CRTAP, CTC1, CYP2R1, CYP4F22, DCLRE1C, DCSTAMP, DDO, DDX60, DHRS11, DHX8, DICER1, DIS3, DPM3, DPP10, DSC2, DSCAM, DSG3, EIF2A, EPCAM, ERCC2, ESCO1, FAAP24, FAM120B, FAM227A, FAM78A, FANK1, FAT4, FCSK, FHIP1B, FLII, FMO2, FPGS, FREM2, FUBP3, FUCA1, FZR1, GAD2, GALNT11, GAMT, GAPDHS, GBGT1, GCM2, GPAT2, GPATCH8, GPC3, GPR137B, GPR149, GRHL2, GRIN2A, GRM2, GSN, GYG1, HADHA, HCK, HCST, HDHD3, HIPK4, HIVEP2, HNMT, HOXD12, HYAL3, IFT81, IGLON5, IGSF9, IL20RB, IMMT, ISLR2, ITPKC, KCNA10, KCND1, KCNMB1, KLHL30, KMT5B, KRT13, KRT15, LARS2, LIG4, LIPK, LMO7, LPO, LRIT1, LRRC18, LRRC7, LRRTM4, LXN, LYPLAL1, LYVE1, MAGI1, MAML3, MARCO, MARF1, MASP2, MAST4, MCCC1, MCM10, MCM7, MCOLN3, MEAK7, METTL21C, MRGPRF, MRPL18, MRPS2, MST1R, MXRA8, MYMK, MYO1C, MYOM2, MYOM3, NCAPD2, NCOA2, NDRG4, NDUFAF2, NEK4, NFKB1, NHEJ1, NID1, NKAP, NKPD1, NKX3-1, NOP2, NOTCH2, NOTCH3, NPR1, NRIP1, NSUN6, NUB1, NUDC, NWD2, OGFOD1, OLFML2A, OMA1, OXSM, OXTR, PACS1, PAPLN, PCED1A, PCK2, PCYT2, PDGFA, PDK4, PEAK1, PFKL, PHF2, PHLPP2, PIK3C2B, PIK3R6, PKHD1, PLEKHS1, PLXNB2, POLA2, POLD1, PPAT, PPIP5K1, PPP1R3F, PRDM16, PRSS53, PTGDR2, PTPN14, PTPN5, PTPRC, PUS7L, QRSL1, QTRT1, R3HCC1L, RANGAP1, RASL11A, RCBTB2, RELB, RERGL, RETSAT, REV3L, RFTN1, RFWD3, RIOK1, RIPOR3, RORA, ROS1, SAP25, SASS6, SAXO1, SBNO2, SCN4A, SCN8A, SCNN1A, SDHAF2, SDHC, SDK1, SEMA3D, SEMA5B, SERINC3, SERTAD1, SETD6, SGSM2, SH3BP5L, SIAH3, SLC1A7, SLC24A4, SLC27A4, SLC29A3, SLC30A2, SLC34A1, SLC36A1, SLC38A8, SLC45A3, SLC5A5, SLC9A3, SMC6, SNAPC4, SNRK, SPATA2L, SPTA1, SPTB, SRD5A2, STN1, SUFU, SYT7, TAF1A, TCF7L1, TCOF1, TECPR2, TGM2, TIPARP, TJP3, TMBIM1, TMEM192, TMEM52B, TMEM97, TMUB2, TOM1L2, TPCN2, TRAF3IP3, TRANK1, TRAPPC12, TRIP10, TRPM6, TSHZ3, TTYH2, TWNK, U2SURP, UBR7, UPK3B, UTP3, VIL1, VPS13A, VPS13C, VSIG2, WDFY3, WDR83, XPA, ZDHHC1, ZNF804B
Column: mmc8.xlsx-Table_S7-Unnamed_9; mmc8.xlsx-Table_S7-Unnamed_10

Genes (642): AATF, ABCC10, ABCD4, ABCF1, ABHD14B, ABHD16B, ABHD17A, ABRAXAS1, ACADSB, ACAN, ACAP3, ACOD1, ACOT11, ACP1, ACTL7A, ADAD1, ADAM15, ADAM18, ADAMTS17, ADAMTS18, ADAMTS20, ADAMTS6, ADAMTS9, ADCY10, ADCY3, ADCYAP1R1, ADD1, ADD2, ADGRD1, ADGRF1, ADGRF5, AGMO, AIP, AK7, AKAP13, AKT1S1, ALAS1, ALB, ALDOB, ALG2, AMPD3, ANAPC1, ANKLE1, ANKLE2, ANKRD6, ANKS3, ANPEP, ANXA1, ANXA7, AP3B1, ARHGAP32, ARHGEF11, ARHGEF16, ARHGEF2, ARHGEF25, ARL14EP, ART1, ASB10, ASPN, ATAD2, ATE1, ATG4B, ATG7, ATOSB, ATP10B, ATP2B4, ATP6V1D, ATP8A2, ATXN7, AXDND1, B4GALT4, BACE2, BAG3, BAIAP3, BBOF1, BCAM, BCKDK, BEND7, BIRC3, BLZF1, BMP5, BRD8, BRPF3, C10orf71, C14orf39, C19orf67, C1orf185, C2CD3, C6, CA14, CA3, CA5A, CA7, CALB2, CASKIN1, CATSPER3, CAVIN2, CBLN3, CCDC110, CCDC14, CCDC146, CCDC63, CCDC88B, CCDC92, CCIN, CCL20, CCPG1, CCR4, CCR7, CD163, CDADC1, CDC6, CDCA5, CDH1, CDH19, CDKL3, CDKN1A, CEP57, CFAP126, CFAP65, CFAP70, CFP, CHCT1, CHID1, CHST12, CHUK, CIB2, CIITA, CIMIP1, CIT, CIZ1, CLCC1, CLCN1, CLDN9, CLSTN1, CMKLR1, CNNM4, CNTFR, COG3, COL12A1, COL17A1, COL1A2, COL27A1, COL4A2, COL6A6, COMT, CORO1A, CREB3L1, CREG1, CRHR2, CRIM1, CRISPLD2, CROCC, CSF1, CSF3R, CTH, CTSF, CTSZ, CWF19L1, CYP27A1, CYP46A1, CYP7A1, CYTH4, DAAM2, DAPK1, DBF4, DCLRE1A, DDX1, DDX55, DGKQ, DHX32, DHX57, DHX9, DIDO1, DMAC2, DNAJC2, DNAJC6, DNM3, DRC9, DSC2, DSCC1, DSG3, DSN1, DTNB, DYNC2LI1, DZIP1, EDN2, EFCAB6, EFHB, EFNA1, EGFLAM, EHMT1, EIF2AK3, EIF3B, EIF3H, EIF5B, ELAPOR1, ELF5, ENDOD1, ENPP2, EPHA1, EPHA4, EPYC, ERCC6L, ERO1A, EVC2, FAM114A1, FAM117A, FAM184A, FAM193A, FAM78A, FANK1, FAT2, FAT4, FDXR, FER1L6, FERMT3, FGR, FNDC8, FOXJ1, FRAS1, FRS2, FRYL, GABPB2, GALNT11, GALR1, GAMT, GANC, GARIN3, GBGT1, GDPD3, GDPD5, GIGYF1, GNL3L, GOLGA4, GOLIM4, GPAM, GPATCH8, GPD1, GPLD1, GPR160, GPR55, GPR87, GRAMD2B, H6PD, HAAO, HABP2, HAL, HASPIN, HAUS3, HBEGF, HELZ, HEPH, HERPUD1, HGS, HHATL, HHIPL1, HIBCH, HORMAD1, HORMAD2, HPS1, HTATSF1, HTT, HYCC1, IDH1, IFIH1, IGF1, IGSF10, IL1A, INCA1, INHA, INHBC, INTS1, IPO8, IRF8, ITGA2, ITIH5, IYD, IZUMO1R, JAK3, JMJD1C, KCNAB3, KCNMB1, KCNN1, KCNT2, KDM5A, KIAA1958, KIF23, KIF27, KIRREL1, KIRREL2, KMO, KMT2C, KRT19, KRT4, KRT84, KYAT1, LAMA3, LAMC3, LANCL2, LBR, LIG1, LINGO4, LIPG, LMBRD1, LNX1, LRFN4, LRP2BP, LRRC18, LRRC23, LRRFIP2, LRWD1, LTBP2, LXN, LYST, M6PR, MAMLD1, MARF1, MASP2, MAST4, MASTL, MATN3, MBOAT1, MCOLN3, MELTF, MEP1B, MKNK1, MLH1, MLLT6, MMRN2, MMS22L, MOGAT2, MPDZ, MPHOSPH9, MPP1, MPP3, MRE11, MREG, MRM2, MROH2B, MRPS5, MST1, MTCL1, MTERF2, MTHFR, MTTP, MYL1, MYO10, MYO15B, MYO18B, MYO1F, MYO1H, MYOF, MYOM1, NADK, NAT10, NBAS, NDUFB4, NELFE, NFAT5, NFATC2IP, NFE2L2, NID2, NIN, NINL, NIPSNAP2, NKPD1, NKX3-1, NLE1, NLRC5, NNT, NOL8, NOS3, NOTCH3, NRDE2, NUBP2, NUP160, NUTM1, OCIAD1, OCRL, ODAD1, OPLAH, OR51E1, OSMR, OTUD4, OVGP1, PACRGL, PADI1, PAH, PAK1IP1, PAN3, PARK7, PCCA, PCYT1A, PCYT2, PDE3B, PDGFRL, PDHX, PGLYRP2, PHC1, PHF20L1, PHF3, PHKG1, PHLDB1, PHTF1, PIAS1, PIGF, PIGG, PIGR, PIK3C2A, PIK3R6, PIP5K1A, PITPNA, PITPNM1, PITRM1, PITX3, PIWIL4, PKHD1, PKHD1L1, PKMYT1, PLAAT5, PLCE1, PLEKHA7, PLEKHB1, PLEKHG6, PLEKHH1, PLK4, PLPPR1, PLTP, PMEL, POLDIP3, POLR1A, POLR3G, POSTN, PPARA, PPM1F, PPM1J, PPP2R5D, PRC1, PRF1, PRKD1, PRKG2, PRPF6, PRXL2A, PTCD2, PTPN12, PTPN13, PTPRJ, PXDN, PYGL, PYGM, QRICH2, RAB34, RADX, RAI14, RANBP3, RASGEF1C, RASSF10, RBBP8, RDH11, REV1, REXO2, RFX2, RGL2, RHAG, RIMBP2, RIPOR3, RMDN3, RMP64, RNF20, RNF212B, RNF4, RO60, ROCK1, ROS1, RPA1, RPGRIP1, RTKN, RTN3, RTTN, RUBCN, RWDD2B, SAC3D1, SACK1C, SAMD4A, SAMM50, SASS6, SAXO1, SAYSD1, SBF1, SCARB2, SCML2, SCNN1G, SCRN3, SDK1, SDK2, SEC14L1, SEC16A, SEC16B, SEC24B, SELE, SEMA4A, SEMA4B, SERAC1, SERINC2, SETD6, SETDB1, SETX, SGIP1, SH3BP5L, SLC13A1, SLC14A2, SLC15A1, SLC15A2, SLC16A6, SLC18A1, SLC24A4, SLC35B4, SLC36A2, SLC38A8, SLC39A12, SLC41A3, SLC44A5, SLC4A7, SLC5A8, SLC6A14, SLC71A2, SLC7A11, SLCO4C1, SLIT1, SLIT2, SMPDL3A, SMYD4, SNX22, SOAT2, SORL1, SP7, SPAG17, SPEF1, SPG11, SPINK1, SPOCD1, SPRYD4, SRCIN1, SSX2IP, STAB2, STAT6, SUN3, SV2C, SVEP1, SYT4, SYTL3, SZT2, TASOR, TAT, TATDN1, TBATA, TBC1D10C, TBX4, TBXT, TCF3, TCHP, TCIM, TCTN3, TDP2, TDRD12, TDRD7, TEKT5, TEX14, TGM2, THBS2, THBS4, TIMP2, TLR3, TLR6, TMC5, TMEM120B, TMEM131, TMEM242, TMPRSS13, TMX1, TNC, TNFAIP2, TNFRSF11A, TNFRSF9, TNFSF12-TNFSF13, TNIP3, TNR, TNS3, TOP2A, TOP2B, TOPBP1, TP53, TRAF3IP3, TRAF5, TRAK2, TRAPPC12, TRAPPC9, TRIP13, TRPM8, TRPV4, TSHZ1, TSPAN15, TTI1, TUBGCP2, TXNDC12, TXNDC9, UBAP1, UMPS, UNC79, UNG, UQCRFS1, URB1, USP19, USP42, USP44, USP54, UTP20, UTP6, VARS1, VDR, VIPR1, VSIG10, VWA5B2, WDR7, WDR90, WDR97, XKRX, XRCC5, YIF1A, YIPF2, ZBTB2, ZBTB49, ZFHX3, ZMPSTE24, ZNF366, ZNF407, ZNF644, ZNF646, ZNF831, ZNFX1, ZSWIM2
Column: mmc8.xlsx-Table_S7-Unnamed_12; mmc8.xlsx-Table_S7-Unnamed_13

Paper: PMC8980745 (part 33 of 35)
